Gene lists read by software from the paper's tables and supplementary files (Rummagene). Names were converted to human gene symbols, whatever the organism studied; row order is not kept.

Genes (187): ACSL4, ADARB2, ADGRF5, ADGRL3, ADH1C, AK4, ALK, ALOX5, ALOX5AP, ANK2, ANXA1, ANXA4, APLP2, AQP3, AQP5, ARL6IP5, ARNT2, ASCL3, ATP6V0A4, ATP6V0D2, AVIL, AZGP1, BMX, BSND, C1orf21, CACNA2D3, CCSER1, CD74, CDC14A, CDH2, CDH26, CEL, CFTR, CLCNKB, CLNK, CMYA5, CORO2B, CRIP1, CRYM, CSGALNACT1, CSMD1, CSMD2, CTTNBP2, DBI, DEFB1, DGKI, DOCK4, DST, EGFR, EHF, ELAPOR1, EPB41L1, EPM2A, ESRRG, FAM114A1, FCHSD2, FOXI1, FOXP1, FRK, FRMD4A, FXYD6, FYB1, FYB2, GABRB2, GALNT17, GALNT4, GANC, GLCCI1, GLRX, GNAS, GNG13, GOLM1, GRIK2, GRK5, HCK, HS3ST3A1, HTR3C, HTR3E, IGF1, IGFBP2, IGFBP5, IL17RB, IL37, INPP5B, INPP5D, IQGAP2, IRAG2, ITFG1, ITIH5, ITPR2, ITPRID1, ITPRID2, KCNB2, KCNH1, KCNMA1, KRT18, KRT19, LDHA, LGALS1, LGALS3, LIPG, LMCD1, LSAMP, MAPK10, MARCKS, MGST1, MUC20, NAALADL2, NAV3, NCALD, NEDD4L, NR3C2, NRXN3, OPCML, PACRG, PAPSS2, PBXIP1, PDE1A, PDE1C, PDE4D, PDZRN3, PIK3CG, PIK3R5, PLAAT4, PLCB2, PLCB4, PLEKHG7, POU2AF2, POU2F3, PPP1R12B, PRB1, PRB2, PRB4, PRR4, PSD3, PSTPIP2, PTGER3, PTGS1, PTPN18, PTPRT, RARRES2, RBP1, RERG, RGS13, RGS21, RGS7, RIMKLB, RNF152, RNF24, ROBO1, S100A11, SAA1, SCG2, SCNN1B, SCUBE2, SEMA3C, SEMA5A, SH2D6, SH2D7, SKAP2, SLC12A2, SLC14A1, SLC25A13, SLC35F3, SNTB1, SPIB, SPTLC2, SPTSSB, ST18, ST6GALNAC3, ST8SIA6, STAP1, SUCNR1, SYNE2, TAMALIN, TBC1D1, TBC1D4, THRB, TMEM61, TMPRSS11E, TMSB10, TPM1, TRPM5, UST, UTRN, VAV1, WLS
Column: CLT2-16-e70224-s006.xlsx-sorted_expression-Table_S3_The_top_100_highly_expressed_genes_in_ionocytes_and_tuft_cells

Paper: PMC13788347
